Source: Rummagene, which extracts columns of genes from supplementary tables. Genes are given as human symbols even where the study used another organism, and not in the table's order.

Genes (34): PRKCB, SH2D1A, KLRD1, ICOS, CCR7, IL10RA, CD48, ARHGAP25, TRAF3IP3, PTPN22, SIRPG, CD3G, TTN, ITK, IL2RG, BIN2, TBX21, CD247, LCK, SLAMF7, LAIR2, GIMAP4, CD52, CCR5, KCNAB2, TRAT1, BTK, CXCR6, PTPN7, TNFRSF9, ZBED2, CD6, CYTIP, PTPRC
Column: KONI_9_1824644.nxml--The_Scandinavian_cohort
Caption: via the TIMER algorithm. Results revealed that F5 correlated with most immune cell markers (**Table 2**)  Correlations between F5 and gene markers of immune cells in the TCGA Breast cancer population in TIMER18Tumor associated macrophages (TAM)CD68IL10T cellsCD3ECD2CD4 T cellsT cells regulatory (Treg)CCR8STAT5BTGFB1T cells gamma deltaCXCR6T cells follicular helperIL21B cellCD79ANatural killer cellsKIR2DL3KIR2DL4KIR3DL1KIR3DL2KIR3DL3KIR2DS4Dendritic cellsHLA-DQB1HLA-DRAHLA-DPA1CD1CNRP1ITGAX

Genes (33): GNLY, EVI2B, CXCR3, ZAP70, PLEK, PRKCQ, CD28, IKZF3, ARHGAP15, CD53, AIM2, IL2RA, CCL5, PLA2G7, SASH3, IL18RAP, CST7, SP140, CRTAM, TLR8, CLEC7A, WIPF1, STAT4, DENND1C, TFEC, GPR171, VNN2, TRPV2, FASLG, FYB1, CD2, LCP2, IRF4
Column: KONI_9_1824644.nxml--The_TCGA_cohort

Genes (33): CD38, CD27, MAL, CMKLR1, CD8B, LILRB3, LGALS2, CXCL9, IL21R, DOK2, CD84, UBASH3A, LCP1, SLAMF1, SAMSN1, ITGA4, CXCR5, PNOC, XCL1, IFNG, PSTPIP1, GZMB, STK17B, JAK3, HCLS1, IL7R, GPR132, ACAP1, NCKAP1L, GZMK, KLRK1, NKG7, MAP4K1
Column: KONI_9_1824644.nxml--Unnamed_2

Genes (34): IKZF3, WIPF1, TNFRSF9, LCP2, VCAM1, ITK, SP140, BIN2, PTPRC, CD28, ICOS, DOCK2, CD4, ARHGAP25, PTPN22, SH2D1A, LPXN, NCKAP1L, IL7R, CCR4, PDCD1LG2, FYB1, TFEC, EVI2B, PLEK, SLAMF1, TLR8, CD3G, PRKCB, IL2RA, FOXP3, CD53, CD84, ST8SIA4
Column: KONI_9_1824644.nxml--Unnamed_3

Genes (33): ITGA4, CYBB, ZBED2, KCNAB2, SLA, SLC7A7, SLAMF7, SAMSN1, LTA, IL2RG, CR1, TNFAIP8, IRF4, TOX, BTK, PYHIN1, IL12RB1, SIRPG, CCR2, TRAT1, KLRD1, PTPN7, CXCR6, RASSF2, IPCEF1, CD2, JAK3, CSF2RB, CCR5, KIF21B, IL10RA, LCP1, IL21R
Column: KONI_9_1824644.nxml--Unnamed_4

Genes (33): CHST11, CD83, SEL1L3, SRGN, CXCL9, P2RY10, TNFAIP3, CD247, CLEC7A, CTSC, ADCY7, PIK3R5, SASH3, PRKCQ, GBP1, LCK, CRTAM, TRPV2, PRDM1, CD48, LILRB2, CD86, STAT4, IRAG2, GPR171, IFNAR2, FYN, STK17B, GPR183, TASL, CLEC4A, CD38, EVI2A
Column: KONI_9_1824644.nxml--Unnamed_5

Genes (22): HLA-DPA1, CD68, CCR8, NRP1, CD79A, KIR2DL3, KIR3DL1, TGFB1, CXCR6, HLA-DQB1, CD1C, IL21, KIR3DL2, KIR2DS4, ITGAX, HLA-DRA, CD3E, KIR3DL3, CD2, IL10, STAT5B, KIR2DL4
Column: KONI_9_1824644.nxml--Cell_type

Paper: PMC7781787
